Gene lists read by software from the paper's tables and supplementary files (Rummagene). Names were converted to human gene symbols, whatever the organism studied; row order is not kept.

Genes (7): CEBPA, WT1, NPM1, IDH2, IDH1, NRAS, DNMT3A
Column: 12967_2017_1279_MOESM4_ESM.docx-0-Gene_Mutation
Caption: Out of 560 AML patients, 116 (20.7%) patients were with FLT3-ITD/TKD mutations, **4**  Additional file 4: Table S2. The distribution of gene mutations in different cytogenetic risk groups

Genes (8): WT1, SPI1, OCA2, ERG, GATA2, MEIS1, MECOM, BAALC
Column: 12967_2017_1279_MOESM8_ESM.docx-0-Gene_expression
Caption: added more informative value in predicting the treating results, exemplified as NPM1-mut/DNMT3A-wt (OR = 3.3**8**)  Additional file 8: Table S6. CR rate of different gene mutation and expression groups in intermediate risk group (young AML patients)

Paper: PMC5568401
